Paper: PMC9287735 (part 2 of 2)
Source: Rummagene, which extracts columns of genes from supplementary tables. Genes are given as human symbols even where the study used another organism, and not in the table's order.

Column: mmc8.xlsx-CTD-TNF
Caption: Multimedia component 8
Genes (93): SERPINB6, BECN1, BRAP, TIMP2, ATP1A1, SOD1, PLN, VDAC1, CKM, PPARGC1A, IFNA2, DDIT3, WDR12, CAT, OLR1, DGKZ, PRKCE, LTA, KIF6, SOD2, CREM, LGALS2, GATA4, HSPA5, HSD11B2, ITGB3, MFF, IL6, LRP6, PAPPA, HMGB1, EPO, MMP2, LDHA, NOS3, MYH7, KLK1, TNFRSF12A, NR3C2, PHACTR1, PLAU, TP53, ATM, F13A1, GCLM, LGALS3, GCLC, CKB, MMP9, MEF2A, P2RY12, TM6SF2, IL1RN, IL10, F7, ESR1, NRIP1, F2, MIA3, S100B, DAB2IP, KLF13, GGT1, IL1B, PDE3A, BAX, NOS2, NPPA, APOE, PLAT, HP, CASP3, PSMA6, BAK1, REN, SH2B3, BCL2, CREB1, TNNI3, TNFSF4, ACTA2, F5, GSK3B, LRP8, THBD, ADORA3, TGFB1, BCL2L1, ICAM1, ADORA1, SELL, AGT, ACE

Column: mmc8.xlsx-DisGeNET-ACE
Caption: Multimedia component 8
Genes (1647): CLEC16A, DHCR24, FES, KCNE1, LIF, SOAT1, GPNMB, BMI1, NAMPT, CPB2, TNFSF13, RABGEF1, TXNRD2, P2RY1, SPG7, STAT3, LRP8, GJA5, SLC35A1, MAP4, FCGR2A, CDH11, PALLD, NTRK2, MGLL, C1QTNF9, CDK1, GC, CXADR, TRPC4, ACTG2, DGKZ, RAF1, CPSF4, C4B, NRP1, ACD, EIF4A3, HBEGF, FCGR3B, MAS1, BACH1, CDX2, CCR7, ZGLP1, CASP8, ITIH4, CDKN2A, BTN2A1, CFLAR, SPRR2A, APOE, IL38, ALOX5, PLCB2, S100A9, TRPM8, SERPINA4, SLPI, ITGB1, ADIPOR1, GIPR, GARS1, KL, AIMP1, TNFRSF4, THBS2, FER, CDC73, PGF, G6PD, ELOVL2, RAP1A, POTEM, DUSP1, MT-CO1, CRX, CSF2, GNLY, VLDLR, DGCR2, LARGE2, EPOR, TIMP4, NRG3, FYN, SRSF3, GDF11, SCNN1G, RPS20, CDH13, APLN, TXNIP, NPPB, WNT3A, NGF, SELENOP, INS, DLK1, MMP13, ADIPOR2, CD14, SLCO6A1, HABP2, BMP6, ZNF746, PZP, ICAM1, SPESP1, BSCL2, TRPM4, SLC25A37, FERMT3, YAP1, MBNL1, IFI27, CMA1, CAV3, BRCA2, IL34, POSTN, IVD, SCG2, REM1, CPA3, ID2, EPHX2, CLCN1, HSPA1A, SDC1, VPS33B, UTS2R, TIMP1, GATA4, ILF3, EMC8, PADI2, TLR4, GHRH, XBP1, QTGAL, IFNGR2, ABCC9, ALB, FEM1A, LPL, SMAD3, TMED7-TICAM2, IL19, P2RY2, CCND1, FGB, LTA, SIAH2, SCNN1B, GH1, DECR1, TTC3, CSNK2B, AGER, LDLR, KLF9, NRG1, GSTK1, KRT16, ARCN1, MPI, CYP2R1, ASCC1, CXCL10, SELE, PPIG, AGT, GSR, BNIP3, PAGR1, LGALS2, AK1, BDNF, ESR2, GLA, DDX39A, CYBB, BNIP3L, IL32, SLC2A4, OPRK1, RPS19, MSC, DUOX1, CTSZ, RENBP, ARC, ACTB, FLT1, PDX1, FAIM2, APIP, SIRT2, KDM1A, GAST, KCNE2, SUMO1, ATL1, IL10, CEACAM5, PF4, TBXAS1, TRPV2, LDLRAP1, TUBGCP2, RGS12, KNG1, KIF3A, PRH1, SSTR4, APOB, CAMP, IFNA1, APOA5, DIO3, EGFR, SLC7A9, HLA-B, PROC, SCAP, MRGPRX3, AKAP12, IL2RB, TICAM2, GSTO1, FGF1, WNT11, MME, PIEZO1, LTA4H, F13B, C9, PRH2, IKZF5, CASZ1, HSF1, CLDN5, MOAP1, IKZF1, LCAT, FUT4, CXCL6, CSH2, SELENBP1, LIPG, XRN1, COL5A2, PIGA, GPX4, NDNF, SHH, MYD88, PTGS2, SF3A2, SLC2A10, PSG2, CREB1, OGFOD1, FPR2, ERAL1, ADRA2B, TUG1, CD40LG, CTSB, FSD1, ALCAM, RAMP1, ALOX15, MCAM, CCL20, TNFRSF9, LAIR1, KCNJ2, SPARC, SPAAR, LAD1, APOA1, ELANE, SERPINA5, NFKBIL1, LTB, SDC4, HMGCR, CNNM2, ESRRA, CRY2, NR3C2, LCP1, PTN, SLC6A8, BRCA1, TRPM6, HFM1, PROCR, PIK3CB, HLA-C, FABP4, SIRT6, F10, SEC24D, LGR6, FOS, EZH2, ATP10D, ERFE, FSD1L, PSMA6, SH2B1, HSPB7, PPID, FN1, IL18R1, LRPPRC, PCSK2, BPI, ADD1, ERCC8, CREBZF, TLR7, AKAP10, PCSK1, CXCL12, CCR3, IFNAR1, PPM1D, BAZ1B, RAC1, DYRK1B, F2, NCOR2, THY1, PMM2, CP, ITIH3, SLC25A1, CLEC6A, CCK, MAP3K3, GCLM, CYP11B2, RPGR, GPR17, STXBP1, GCG, RAE1, SFRP2, GPRC6A, S100A8, ADH1C, ACSS2, CEACAM3, IL4R, GUCY1B1, PFN2, FADS2, MSRA, GLRA2, BDKRB1, PRKAA2, TNC, BAX, SERPINB2, BID, ABCC1, ATOH1, CYBA, VIM, C4A, JCAD, APOA4, PHACTR1, IL12A, HFE, TAC1, DAG1, HSPB1, APOC2, AHSA1, IGF1R, HSPA9, STAB1, GOLGA6A, GPR42, ACACB, ABCC8, TSPAN9, FUT7, TP53, APOD, F2R, F13A1, NOX5, GCH1, HSPA12B, APOC3, CYP2D6, CPLX2, EAF2, UGGT2, CELSR2, ASPM, MUC17, NPR3, MAPK14, MT-ND2, MPL, SRY, UTRN, STX6, CTSE, TTN, NPPC, AR, SAA1, SESN2, SLC25A20, DERL3, PIK3CA, SLC5A2, YBX1, SEMA6A, ST6GALNAC1, ELN, SERPING1, SARS2, MYH9, ILK, IRF5, ZEB1, GOLGA4, MICA, GTF2I, SBF1, MT-CO2, MPO, BCAP31, ATP6AP2, FIS1, MMP12, MDM2, CAT, FNDC5, PLAT, GDF10, CDKN1B, STING1, GAL3ST1, KBTBD7, PLN, TFF1, IGFBP1, WIF1, HSD11B1, GCKR, DNMT3A, FAT1, CHGA, DOT1L, ATXN2, ANXA1, RMDN2, S100B, RGS5, FTO, MRAS, IL11, GPR65, CFAP97, TNFRSF12A, LEP, CNP, HHEX, DIPK2A, SLC16A1, SULT1E1, PIK3CG, ASIP, MARCHF10, TRPC3, TLR2, TBPL1, PRF1, CDH2, DDIT4, ACSL6, AOC1, ISYNA1, PLEKHO1, KCNJ11, EGLN1, NR1H4, MLX, SOD1, LZTR1, TMTC3, FLNA, NOS3, APP, CFB, MAP2K6, SLC27A1, CAV1, SLC6A6, NPY, MMP3, ERAP1, YWHAZ, NUP210, ITGB2, MST1, PDGFA, MOB3C, ELOVL5, PTPN1, CD40, TREM1, DCC, SLC52A1, APLNR, CELF1, GATA3, ANKUB1, SH2B3, ACTG1, FOXM1, NFKB1, MAPK10, VIP, F9, BCL2A1, EDN2, ADRB3, VDR, MMP9, NPPA, GOSR2, PROS1, MTHFD1, JDP2, OLR1, C3AR1, MGP, BCHE, PPARG, TNXB, GP1BA, DSPP, MIA, CD151, GDF1, ADORA2B, PTGDS, WWP2, DAB2, UGT1A1, HDAC7, GPR151, CD36, LOX, LAMA3, CASP7, FOLR2, TMEM11, ABCA4, GTF2IRD1, COL3A1, POLD1, SLC2A6, PARP1, PLCL2, ABCG1, DEGS1, HNRNPUL1, MARK2, SLC5A1, GSTP1, ITGA2, GAP43, SP1, ZBTB12, CKB, TGFBR1, IGF2R, SIRT4, DISC1, PRKCE, PEAR1, LPAR2, SETD2, B2M, CD68, ALMS1, ADRB2, SEPTIN9, ANXA7, REN, CDCA7L, MYH7, TYR, PDHB, HGF, HMOX1, FCN3, KCNIP2, EARS2, ANGPT2, THPO, LRPAP1, NFAT5, CYP3A4, PSMA4, SMPD4, BMP2, STIM1, MTHFR, EMC10, GSTM2, MTTP, COX5A, RUNX3, SGK1, GLP1R, MORF4L1, GGT1, TXNRD1, CFL1, ATG5, PLCB3, SMPD1, CXCR2, CCNA2, BTNL2, LIMK1, AKR1D1, LRP6, APAF1, ADAMTS13, TSPAN10, TFPI, TRPA1, LYVE1, FGF16, MTR, SPTBN5, TH, SUV39H1, FGG, AGGF1, PLA2G3, EIF2AK1, PHLPP2, XPO1, PPM1L, MOK, DBP, NR1I3, APOA2, SLC2A9, RPSA, AHR, ADRB1, HDAC4, SYBU, BRS3, KEAP1, MET, PCSK9, ETV2, TNNI3K, PC, AKR1A1, MB, MERTK, SPTLC2, TRIM13, PPARD, PRKAB1, ABRAXAS2, NR2E3, TSC22D3, GCA, CACUL1, DNTT, MRGPRX4, TGFB3, CDKN2B, KLHL27, CYP19A1, TCFL5, NPR1, CX3CR1, SIRT1, CACYBP, CD28, PIK3C2G, PTGIS, TAF4, VDAC2, CASP3, COL13A1, FCGR3A, PTK2, FBXO32, BRAF, CCL22, PTGER4, NR4A1, FABP3, MAPKAPK5, CYP17A1, CARM1, AOC3, MAPT, CLEC4E, SLCO1B1, PTGES, KLRC4-KLRK1, STRA6, BDKRB2, AIMP2, SORT1, F5, CCL5, ACVR1B, CR1, NTN1, HSD11B2, PLA2G1B, PDZD2, RANBP1, CCR2, FGFR3, HMCN1, TRIB3, TNFRSF1B, EDNRB, ATAD1, FABP2, GZMB, A2M, DCP1B, TMOD4, OMA1, TBC1D9, GCGR, IL15, S1PR3, PDGFD, VEGFA, MRE11, APC, CNPY2, FGFR1, ADH1B, F2RL1, ARHGEF7, TGM2, GHSR, TMSB4X, SLC26A4, TET2, ADAM10, IL1RN, CUL9, MYDGF, CFH, LGALS3, BHLHE40, LIPC, AVP, CCN4, LDHA, GPX1, GP6, CPT1A, NT5E, EPHB2, OSTN, KDR, CSF3, TGFBR2, MSTN, CIITA, NKX2-5, PSMB4, PCYT1A, NFE2L2, RMDN3, ZNF160, GRK4, ZNRD2, BMAL1, EGR1, IL1B, MMRN1, IL23R, JPH3, SSTR2, APOM, UTS2, ADRA1A, RETN, INHBA, SIRT3, DCTN6, PML, AMPD1, TNFRSF1A, FZD1, YTHDF3, PROX1, SLC6A18, NOX4, LIPE, IL37, ITPK1, OR10A4, TMED7, CCND2, RPS6KB1, ST3GAL4, MYBL2, LTC4S, TCF25, CYP4F2, BAAT, MITF, SMN2, GABPA, NRIP1, ERBB4, FBN1, ITGAM, MMP2, MAPK8, ENPP1, AGTR1, KCNK2, SMTN, PDCD1, IL33, TEK, CBS, BCL2L1, PTEN, HIC1, LCT, CDKN1A, ZC3H12A, WT1, C5AR1, PRRT2, GSTT1, ENPEP, PLA1A, ANGPTL3, DNAJA3, CD44, CYP1A2, ADAMTS7, PDCD4, CYP2J2, ANK2, RNASE1, IL22, ITGA3, EBI3, A1CF, COL4A1, GPT, CTSD, SMAD2, P2RX7, ARPP21, CXCL8, SLC33A1, STARD7, TRPV1, SOSTDC1, TPD52, WNK2, THBS4, PTBP1, ABCG5, ABCB6, ANG, DUOX2, SCARB1, TNNT2, KCNMA1, LAMP2, MMP1, DVL1, COL6A5, ARVCF, AKT2, MEIOSIN, KLF13, CA3, DNALI1, PRKCB, CRMP1, CX3CL1, BCL2, TXN, TGFBR3, MEF2C, GJA1, PDE8B, PTH, SORCS2, DDAH2, NCAM1, PAM, RASGRF2, TRAF3IP2, ARTN, EPHB4, UBAC2, MRTFA, SMPD2, NUCB2, NR3C1, DDX39B, KLRK1, ACKR4, HSPB6, SRP54, PLAU, SLC2A1, TTR, RNASE2, ATP5PF, CEACAM1, EPHX1, FGF9, PDE4D, CXCL9, APRT, TNFAIP6, CHRNA5, CNR1, ENTPD1, CHAT, RYR2, CALR, IRF6, SCNN1A, ITGA1, LRRC3B, NAB1, KIT, GLO1, MPRIP, CYP27A1, P2RY12, TNFSF10, TXN2, MIF, CXCR6, SMARCA1, MVP, CHRM3, GFPT2, RAD50, SCN5A, AVPR1A, CAD, PKD1, EHMT1, ARSA, PLA2G7, HSPA1B, XRCC3, NBEAL1, ITGA6, TBX20, FHL5, COL18A1, SMUG1, PLPP3, POU2F3, IFNA13, CD59, GSTM1, ROS1, SLC5A5, APOC1, RTCA, QKI, PI3, CCDC93, SOCS3, CYP11B1, SLC4A4, IRF8, MIA3, CYP4A11, REG4, CD93, GCLC, LIFR, ICAM3, MFN2, CCDC63, RRAD, ADA, GUCY1A1, POLDIP2, CEBPD, CETP, GFAP, ESR1, RAB14, SOD3, DNASE1, ECE1, TLR3, BRAP, SOX9, INSRR, DENR, RIPK3, SERPINC1, ADORA1, CA2, S100A1, ADIPOQ, CD27, AREG, JAG1, EDN1, MAT2B, PPARGC1A, KCNN4, ALOX12, IGFBP7, KLRC4, PRORP, RLN2, DAPK2, KLK4, AHSG, MFAP1, FUBP1, EIF2AK4, DDIT3, GAL, THAP5, ZC3HC1, ADGRL3, IFNG, KCNQ1, PTK2B, DCN, LYN, HLA-DMB, FAS, ACKR3, HAMP, SMAD1, RNF13, EPRS1, HTR2A, CLIP2, HSPA5, TNRC6A, INTU, HDAC1, PIGQ, WNT1, SBDS, SHBG, KRT1, TENM2, RNF19A, TBL2, LRP1, SEMA3F, CD180, VPS51, FGF18, F3, RECQL5, AZU1, MTHFD1L, MTAP, PRKAA1, BRD4, CYP1B1, ANGPTL4, SP3, HSPA14, ATN1, AIRE, CPA4, OSM, PIK3CD, RIPK1, HSPD1, MRGPRX1, SEPTIN1, CSNK2A1, CTSK, TRDMT1, TSLP, IL4, JTB, CHRNA4, HGD, CRP, SERPINA3, MLKL, GRB2, SLC6A3, EGLN3, VOPP1, CASP1, C3, RCBTB1, PLA2G2A, ANXA5, COQ5, COMMD7, IL18, CCHCR1, CD34, TNNI3, AGPAT2, PPP1R11, RFC1, ELOVL6, TRA, AKT1, PDE3A, SELL, CALM2, GOSR1, REG1A, APELA, FANCD2, GPR135, CAST, NFKBIA, CXCR4, CASR, PPIF, APOH, MYOCD, C7, CDC42, HPGDS, HSP90AA1, TXNRD3, IGFBP3, CELF4, CD5L, PTPRC, TOMM70, KLKB1, COX8A, POFUT1, IL6R, PLA2G15, MCCC2, NDUFA2, PRKD1, FOXO4, TCHP, STXBP2, GDE1, GJC1, ABCC6, CCL21, VCAM1, SNAI1, DDT, BTK, TFAM, SELP, PPP6R3, DDAH1, HADH, SLC7A8, PTPN11, CREG1, SAFB, ASPA, ADM2, HSPB3, IL17A, MLC1, ANP32B, PPP1R1A, SLC30A6, FOLR1, ZNF77, CD46, CCR5, NLRP3, SERPINF2, DNAI1, GPR162, AIDA, RNASE7, CST2, SERPINF1, CEP19, S1PR1, TNFRSF11B, FZD4, VDAC1, SERPIND1, PSRC1, LPA, PRKN, WDR12, JAK2, DLD, RFC2, PSMD10, WRN, TCP1, DYRK1A, THBS1, KLF4, UCP2, FGF23, ZNF202, DBH, HMGB2, MAP1LC3A, ACSL5, COL1A2, GHRL, HHIPL1, NES, ANPEP, S100A4, ERGIC1, CCL2, TNFSF11, ANGPT1, PLD1, TM6SF2, ATG7, ACHE, CYP7A1, DNAJC6, ANGPTL2, PTGS1, AATF, OGA, HSPB2, CKM, PITX3, GSK3B, ENO2, PFN1, ZNF627, PCDH18, CYP2C19, NR1H3, KDM3A, SLN, MEIS2, OSGIN1, SMN1, TINAGL1, APEX1, ABCA1, MDK, MAP2K1, LRG1, IL1A, FZD2, HTR1D, FCN1, ATP2B1, OXER1, PNMT, ECM1, LPAR3, NEIL3, FCAR, ARG1, FOXO3, FSTL1, DIDO1, CTSG, TGFB1, CYP4F3, MMP14, ERBB2, LEPR, TM7SF2, KITLG, PHGDH, HIF1A, NR1I2, VEGFB, GRAP2, LMNA, SEMA3A, HP, FGF2, ALDH2, PSEN1, SLC27A6, CCT2, CXCL1, GLI3, E2F4, CREM, INSIG2, DNAJC21, TRAPPC9, ZC3H3, AGBL2, AGRP, C8B, ACCS, BMS1, HPSE2, ACTBL2, E2F1, CALCR, CYP1A1, IGF1, DNMT1, CDCP1, CLU, AZIN2, IFNA2, RYR3, TENM3, ACE2, PAK1, GJA4, LCN2, ATF3, SNRNP70, CCN2, ABCB1, PEBP1, NENF, CPT2, RHOV, KMT2A, LGALS3BP, KIF6, VWF, FUS, MYH6, SPP1, PPIA, GRK2, ITGB3, KIF2C, ACOT7, LILRB1, UCP3, ABCC11, DNM1L, PPP1R42, RHBDF2, CXCR3, PTX3, CYP2C8, ELOVL4, ALOX5AP, IL17F, LIPA, CANX, TLR9, EIF4EBP1, ATR, MED23, VEGFC, UBD, ROPN1L, C5, CLOCK, PROM1, NOS1, THOC2, PRL, GPER1, MAPK3, PLB1, ZNF536, TBXA2R, DES, GPLD1, MAP3K5, CXCL2, C8A, CSH1, SMAD4, PTBP2, CD69, PON2, AP3D1, TIMP2, JPH2, SLC6A4, IGFBP4, SLC67A1, FOXO1, F7, PITRM1, PAPPA, ADH5, PCNA, PDE5A, ABO, BAG3, PPP6R2, MDH2, CGAS, PTPRA, COMT, TP73, UHRF1, TMED5, TRIB1, PPARA, PRMT5, HRG, VAMP8, NCR3, GDF15, CXCR1, AKT1S1, ADAM8, THBD, GPI, WASF1, FOLH1, APOL1, MEF2A, ADAM17, AURKB, TSPO, EPAS1, HMGA1, HDAC6, MEFV, TAS2R50, APOC4, FST, HMGB1, CCL19, GPR160, CTNNB1, XRCC1, GAS6, BAK1, FCN2, EFNA3, OGG1, PLG, IER3, DPP4, COL4A2, BRINP3, PRKCA, CAVIN1, PADI4, PTPRN2, PER3, ISL1, PLA2G6, RUNX1, PXDN, TGFB2, BEST1, CHP1, MASP1, SREBF2, CXCR5, C1QTNF5, PELI1, SOCS1, PTGER2, IL6ST, CDKN1C, ARR3, B3GNT2, ATP1A1, GLRX2, PKN1, P4HB, SNX17, TERT, IRF3, GNE, ADTRP, CCL11, IL6, HAVCR1, ENO1, VCAN, COMP, MRPS6, BGN, NOS2, GRIA1, PLAUR, CFTR, BIRC5, TNFRSF11A, CARD8, BSG, CXCL16, SLC52A2, NTM, MAPKAP1, OGN, RMDN1, PER2, ATXN1, TNNI2, HPSE, TTPA, PDGFRA, F11, PSMD9, FGA, CYP2C9, HSPA4, ABCG8, CHUK, COMMD3-BMI1, MYLK, AGTR2, LTBP2, ADORA3, IGF2, EDNRA, PON1, CCR1, ITGA2B, FBP1, TACSTD2, ATM, PECAM1, CPOX, CNR2, MTOR, GSN, HSPA1L, GNB3, NGB, MBL2, FZD7, NUCKS1, SOD2, MMP8, SELPLG, MMP7, ADM, IL27, CENPC, MAG, ATF6, CITED4, SMARCA4, ACSS1, TBX3, PIM1, BTBD8, COL4A3, OPRD1, ACACA, METAP1, PRKAR1A, KLK1, DAB2IP, MAP1LC3B, SERPINE1, CHDH, ATP5F1D, NANOS3, NCAPG2, STAT4, CRK, TET1, CHI3L1, MAPK1, BECN1, CD163, LBP, PLCB1, BIN1, CEACAM7, TERF2IP, NDST1, CST3, CKMT2, XPR1, TNFRSF14, TMEM54, SLC5A3, SMAD7, S100A12, GYS1, DRD1, DMD, EPO, FLT4, WARS2, MCL1, CASP9, AQP9, TBX5, ENG, TNF, PDK4, ADAMTS1, IL12B, TIMP3, TNFSF4, RCAN1, MPZL2, STAT6, WARS1, OPA1, FPR1, FAP, MFF, LRRFIP1, PRNP, RAPGEF5, PLA2G4A, GREM2, FXN, BFAR, COL1A1, SGSM3, ACTA2

Column: mmc8.xlsx-PHARMGKB-ACADM
Caption: Multimedia component 8
Genes (116): TPM1, VEGFA, MRTFB, GATA6, SOX18, LMNA, TCAP, XIRP1, MTUS2, FKBP1A, TNNI3, HDAC4, CAMTA2, CCNB1, ATP2A1, TGFB2, LMOD2, CSRP3, TBX2, TTN, SIN3B, FOXC1, SMAD7, TGFBR2, MYL2, FGFR1, RARB, HEY2, DICER1, CRIPTO3, AGT, TNNT2, BMP10, FHL2, CRIPTO, RBP4, CAV3, ZFPM2, PLN, PTEN, MYL4, NRG1, EDN1, MYL1, GLRX3, OGA, TGFBR3, MYH10, MAP2K3, TNNC1, C14orf180, MLIP, NKX2-5, MYZAP, RYR2, NKX2-6, TBX5, SIK1, TBX3, ADRA1A, ATG5, OBSL1, NDUFV2, LCLAT1, POPDC1, CASQ2, IL6ST, MYH7B, PROX1, ACTC1, FOXC2, ATP2A2, GATA4, LY6E, BMP2, IGHMBP2, MYH7, MYOCD, ATP5F1A, OVOL2, ARVCF, LMCD1, MYL3, MAP2K6, CAMK2D, ANKRD1, MYH11, NOG, AKAP1, MYBPC3, CCN2, RIPK2, RXRA, FGF9, FKBP1B, NOX4, SOX17, MYLK2, P2RX4, CXADR, FGF2, ILK, MOV10L1, MRTFA, PTCD2, SOX6, VEGFB, PSEN2, MYH6, GAA, HAND1, NOS1, GRK2, GJC1, EGLN1, TSC1

Column: mmc8.xlsx-Phenopedia-ACE
Caption: Multimedia component 8
Genes (1029): MBL2, ALOX12B, TBCD, PGLYRP2, AHR, TNFSF4, VWF, KCNJ11, SEMA3F, SERPINB2, IL12B, MMP10, FABP3, ANGPT1, CDKN2A, BPI, IL1RN, DMXL2, SLC44A3, FGF2, EDEM2, FCN1, IL19, RAD50, SPTLC3, LGALS14, ABCB1, MTRR, SMTN, ABCC1, SSB, BRCA1, ACYP2, LARGE2, TRPC4, LRP8, HTR2A, LEPR, TMOD4, ANGPTL3, PAPPA, COL6A3, NFKBIL1, GP6, MYOM3, GPX4, MMP12, SMAD3, SELL, ZFHX3, CYP11B2, CCT2, C4A, MCC, GSTM1, LGR5, CCDC63, CYP1A1, CDKN1B, PCSK2, MYO1B, WDR55, PROC, ARG1, TLL1, KCNMA1, HHIP, EMC8, NFYB, MEF2D, CXCL12, MYH15, BRAP, ACE2, LTB4R, HPS1, ZNF385B, PLG, GSTT1, IL38, NR1H3, CDKN1A, LBP, GPT, GATA4, TUBB1, LLGL2, FGB, STRN, PLA2G4A, ADRA2B, BDNF, CCL22, CD40LG, KNG1, ADAMTSL5, PER2, IVD, ADRA2A, MOB3C, ZNF627, CERS4, AP3B1, KLB, APOA1, P2RY11, ENO1, EXOC3L2, ABCG5, COG2, POLR1G, RET, ELOVL2, FXN, AOPEP, HNRNPUL1, SLC6A4, ITGA4, TBL3, LDLR, RXRA, FAM13A, HBP1, MON1B, PPP1R12B, GNB3, ADRA1A, TRIB3, CCR4, LMOD1, CYP2B6, MTHFD1L, OSGIN1, KCNMB1, CYBRD1, ILF3, SLC26A8, CALM1, DIP2C, CXCR2, SS18L1, CCL11, ADAM17, ITM2C, CLU, ELOVL5, SERPINA5, POLR1D, RNF13, NAMPT, NCR3, DRAM2, CAMK1D, AGTR1, CYP2C8, IL17F, MEGF11, GLUL, FAAH, TOX, GPR135, SERPINF2, MTHFR, NLRP3, F7, LHFPL2, IFNGR2, KRT5, CCN2, OAS1, CYP27B1, ZNF77, IL12A, HPSE, HHIPL1, P2RY12, OR2A25, PALLD, WRN, SOD2, CST2, LRP6, RNASE2, DIO2, VEGFA, WDR37, SLC6A18, VTI1A, CDH13, MEOX2, PDE4D, ALMS1, VEGFC, SELENOS, GNAS, PIK3C2G, VCAM1, PLAT, CTNNB1, DCC, PTGIS, NR4A3, SCUBE1, ADIPOR1, APOL1, NQO1, FADS1, PPARG, SOD1, CTLA4, YTHDF3, TMPRSS11B, HLA-DQA1, SH2B1, MPO, EGF, MS4A2, PON3, CCL20, CHRM2, GSTCD, ADH1C, HTR2C, MTARC1, KIF2C, SLCO1B1, PTH, TNNT2, PRKCQ, IL1R1, DEGS2, SLC22A3, KRT74, LEP, NPPB, IFNGR1, TAS2R50, NUP210, AQP4, SLC22A11, FN1, PEAR1, ALPK1, SPP1, APOC1, PLA2G2A, ZSWIM2, HMGCR, CHRNA5, ADD1, ADTRP, CFH, APOA2, ZNG1A, KCNN4, HBB, PTPMT1, COL4A2, SBF1, ACD, TCHP, FGF21, TRIB2, ATP1A2, DISC1, ADORA2A, CYP17A1, CD40, CHIC2, FABP2, HIP1, CDH15, SLCO1C1, XRCC6, CUBN, CYP3A4, CYP3A5, DRD1, COX5B, SELE, LIG4, DBH, TEP1, COL6A5, F2R, FOXF1, A2M, HMOX1, UGT1A1, SUN1, CKMT2, FADS2, CDC73, CYP19A1, PACS2, CHUK, STXBP5, IL1A, SNX19, ACTB, GATA2, IL33R, NFKBIB, BUD13, MMP3, CCR5, MTHFD1, F5, MRE11, PXDN, MTNR1B, STXBP2, AP3D1, CP, GRK4, BCAP29, IFNG, MTAP, S1PR1, PTPRD, OGDHL, HSPA1L, THPO, FAS, AKAP12, BACE1, TLR4, SIRT5, PPIA, F13A1, GUCY1A1, CDKN1C, PSMB4, DCLRE1C, ITGA2B, NPPA, ALOX5AP, CYP2J2, ITGA2, MEF2A, SORCS2, SVEP1, CNNM2, IL6, PYCARD, GCKR, FTO, NOS2, OLR1, CYSLTR1, ADRB2, GJA4, NR3C1, DDAH1, DOCK1, RELA, F13B, IL17A, TAFA4, FABP1, SLC17A3, TAS2R20, ADAMTS13, TP53, ARC, CYP4A11, MT-ND2, VAV3, NBEAL1, CYP24A1, SPTBN5, MCM10, NOVA2, IRF5, MEFV, TP73, GDF15, MMP1, CNR2, UGGT2, CD14, NFKB1, COG5, LRP5, SLC17A2, APOM, TMEM39A, PNLDC1, CYP2C19, IRX4, APEX1, BAX, IRS1, MMP2, COLEC11, BMAL1, MGST2, USP37, LRP1, NTS, LIG1, SERPINE1, PYGB, TSPOAP1, INS, PDGFB, CHAT, KCNQ1, ZNF79, LIPG, ANP32A, EGFR, SULT1A2, PTGER2, NHEJ1, CALCRL, PON2, POLM, EPHX1, DNAJC6, PROCR, WARS1, TSPAN8, ANGPTL4, CRY2, NR3C2, SLC29A1, SLC25A18, IL6R, HSPA4, REN, MTNR1A, CELSR1, FGG, CCR7, ITGB5, PSMA4, HABP2, NDST1, INSR, PLAU, GALNT4, SERPINA3, GC, SIRT6, CYP4F3, ARL6IP5, NPY, ADIPOQ, CD36, UGT2B7, PCSK9, MIA3, MLXIPL, FOCAD, SLC39A7, RYR3, PTBP2, CES1, CD68, SLC2A9, PRORP, TNF, SCN5A, EPHX2, ABCA1, CNR1, LZTR1, BRINP3, HEY2, MMP20, SCN10A, TAF3, P2RY2, THBS4, COL3A1, GHSR, LTBP2, FLT1, IL23R, PRKG1, PER3, CRP, CADPS, CDCP1, CYP2C9, EDN1, LTC4S, PDX1, POLB, CAMTA1, APLN, ENHO, GRIA1, ROMO1, XRCC4, TNFRSF11B, CTNNA2, TFPI, LRPAP1, POT1, HNF1A, KLKB1, AKAP10, SAA1, NPC1L1, ABCG8, APOA4, COL4A1, ZNF132, AQP10, CETP, ADAMTS1, SHBG, ATL1, RC3H2, SERPINC1, KLF14, COX8A, APLNR, MEPE, MTTP, F2, ASGR1, DPP4, FGFR3, AGER, IL6ST, BMP1, SLC16A9, HP, ATP2B1, ACSS1, SGK1, ESR2, CCL19, UBE2R2, CPB2, P2RY1, MGST3, TFF1, MT-CO1, PDCD1, GRM8, NCEH1, KCNK9, PPARA, RABGAP1L, CDYL2, TNFRSF9, F10, FEN1, FOXD3, ADRA2C, VPS33B, GALNT10, AKR1D1, TFAM, PON1, WNT9A, VIPR1, PSRC1, ZFP30, SLIT2, VAMP8, IL33, CYBA, MGP, TGFB1, F12, KL, TERF2IP, ALOX12, LTA, SCARB1, SELP, ADIPOR2, DAB2IP, IGFBP7, PECAM1, TIMP1, ALOX15, NOS1, VDR, ALOX5, TRIB1, F3, MGST1, MAF, HAL, NFKBIA, MYB, CXCR1, CYP4F2, COL13A1, TRAPPC9, COMT, WNT3, LGALS2, ZNF607, GCLC, TXNRD2, C3, CDKN2B, CHI3L1, DIAPH1, ALDH1L1, HFE, SIRT2, CYP1B1, CCR2, MLF1, CXADR, PTX3, MDFI, P2RX6, GPR160, NR1I2, CAD, VKORC1, TPO, FASTK, PITRM1, GIT2, DDRGK1, GPX1, BRCA2, TCF15, CBS, F8, PLA2G5, ZNF366, DIS3L, PIGG, ITGAE, SIRT1, LMNA, DBP, HLA-DRB1, KDR, APOC2, NADSYN1, SREBF1, SOD3, CEACAM3, CPLX2, VOPP1, ESR1, OR52E4, SF3A2, ABCC6, CARD8, SIX5, GP1BA, PBX4, PRRC2A, IL1B, TCF25, SERPINA9, PLCL1, CADM2, UTS2, IGF1, XRCC5, NOS3, ITIH3, TLR8, ARFGEF1, LDLRAD1, TXN, ADGRL3, NCOR2, MCCC2, MT-CYB, BCL3, PITX2, TOLLIP, TSPAN9, ZC3HC1, PTGDR, SCNN1B, AHSG, PANX2, HACD4, GRID1, ETV3, LDLRAP1, EIF2AK1, F11, ICAM1, TXNRD1, UCP2, PML, PDLIM3, ADCY9, CLOCK, RAB3D, CYSLTR2, LTA4H, HEATR5B, PIGQ, CASR, TNNI3, CYP1A2, OSR1, CCDC86, CLEC16A, TH, STX2, LTB, ITPR3, AKT1, SLC7A8, NPR1, ADAM8, APOB, CSF2, FCRLB, APOA5, NCAN, IL1RAP, TAF1, BCL2A1, KCTD1, IL36RN, SFRP1, MC4R, LRRC3B, ATR, COL1A1, INSIG2, TAF4, THBS1, PLCB2, SLC24A2, SLA, MEF2C, WDR36, TNFRSF1B, HMGA1, PNPLA3, C4B, IL13, TRAF3IP2, POLL, MRTFA, SAA2, HIF1A, CX3CR1, NOS1AP, FGFR1, MT-ND5, PROZ, TM6SF2, PRKDC, SMARCA4, FCGR2A, ITGB2, UCP3, HSD11B1, RETN, NLRP2, MT1B, CLIP1, IL10, GSTP1, HLA-DQB1, SGPP1, WNK2, ADAMDEC1, PRCP, CXCL10, ZNF618, MYO7B, FKBP5, PAFAH1B1, SLCO3A1, WDR12, SGIP1, TRDMT1, SERGEF, CELSR2, FGA, PTGR1, JAZF1, PLA2G7, DDAH2, SLC2A6, GRK2, TLR2, OR13G1, GOSR2, CCDC97, CTBP1, NPR2, RUVBL2, PTGS2, GJA5, MMRN1, F9, PDGFD, TBXA2R, GEN1, SH2B3, CDC42BPA, GAS7, MMP7, ITGB3, ATP10D, PLCL2, MTR, ZPR1, TNFRSF1A, PDZD2, MIF, IL4R, ANXA5, SULT1A1, HHEX, FUT7, CD59, CERKL, TNFRSF4, ABO, SELENOP, TNFRSF10A, PAX1, KIF6, MDM2, APOE, CYP7A1, HLA-C, TIMP2, MAPKAP1, TF, LRP2, COL1A2, OR6F1, TNKS, SERPINA1, ATG7, SDK1, TERF2, KCNE5, CDH4, MYH9, FSTL4, AMPD1, CYP27C1, GSTA1, IL2, FCAR, CDC123, SELENBP1, SORT1, CXCL8, SLC17A1, PLAUR, LPA, CTSG, RAB6C, RASGRF2, KCNE2, FCN3, IGF2, ATXN2, ADA, BTN2A1, ZC3H3, NECTIN2, LAT2, ABCG2, PDZK1, IL4, GRK5, AGTR2, FAM78B, SERPINB8, IL18, COL23A1, ABCC9, JCAD, TERF1, OAS3, CD93, SLC22A12, FGFR2, DNASE1, DIO3, LTB4R2, MUC1, CNTN5, PTGS1, PLA2G3, SLC17A5, CYP2R1, HDAC9, FBN2, CCN4, PTPRN2, ADH1B, AR, C12orf43, AP1G2, PARP1, ZNF202, CCL5, ENPP1, CAV1, NVL, CCL2, ACTA1, FBN1, BIN1, LAMA3, LGALS1, WDR31, ABCA4, PLA2G1B, GYG1, ELANE, SPTBN4, LIPC, EIF2AK2, RGS12, AVPR1A, SREBF2, BDKRB2, CPT1B, TERT, ELOVL4, SIRT3, HLA-B, TNFSF8, ABCG1, MRO, XRCC1, SOAT1, CBX5, CHN2, IL21R, PTGES, ROS1, ARVCF, CYP2D6, LCAT, TCF7L2, CPT2, UHRF1, MMEL1, CARMIL1, ITGA3, KLK1, AKR1B1, MKI67, BAK1, TOMM40, ALPP, THBS2, AGT, A4GALT, MMP9, DIDO1, ITGB1, PROS1, SIRT4, ADRB3, TIMP3, LPL, XRCC3, GCLM, FCN2, PHACTR1, USP20, TNKS2, LIPA, TMPRSS5, KCNE1, CACNA1C, THBD, ILRUN, MMP13, SLC5A3, MRPS6, TCF21, CILP2, CSMD2, ITPK1, CST3, JPH3, AP2A2, CASP1, PSMA6, CARD14, KIAA0232, CIITA, NRG1, TBXAS1, MRAS, PSIP1, ROR2, ADRB1, CUL9, MT-CO2, CASQ1, CCL21, ALDH2, TRPS1, PDE8B, GYS1, CR1, ERGIC1, SELPLG, GHRL, DIO1, KLK3, LY6G5B, JAK2, ADAMTS7, SRP54, ADAMTS17, BAZ1B, ATP10A, ACOT7, APOC3, CXCL1, CXCL16, MUC17, VIPR2

Column: mmc8.xlsx-TTD-AGTR1
Caption: Multimedia component 8
Genes (18): TBXA2R, THPO, SLC9A1, PRTN3, PARP1, HMGCR, F2, LTA4H, MPL, PLAU, F2R, CCL21, EDNRA, ELANE, PLG, P2RY12, NOS3, PRKCD
